Paper: PMC12307155
Gene lists read by software from the paper's tables and supplementary files (Rummagene). Names were converted to human gene symbols, whatever the organism studied; row order is not kept.

Column: Table1.xlsx-Table_S2-Table_S2_The_apoptosis_gene_lists
Genes (142): TNFRSF10A CTSD BBC3 MAP3K14 BECN1 ACTG1 TUBA8 JUN TRAF2 CYCS TP53 EIF2AK3 CASP7 CASP12 XIAP CFLAR LMNB1 RELA TP53AIP1 P3R3URF-PIK3R3 TRAF1 TUBA3C IKBKB TUBA3E CSF2RB CASP10 CTSV BIRC2 CTSF AKT1 CTSH BCL2 RAF1 KRAS NRAS PIK3R2 TUBA1B AKT2 ATM PDPK1 APAF1 NFKB1 BAX NGFR CTSC HTRA2 IKBKG CTSO MAPK3 IL3 MAP2K1 HRAS NFKBIA DIABLO BIRC7 PIK3R3 MAPK10 BID FADD DFFA CASP8 BIRC3 ERN1 ENDOG TUBAL3 FOS MAPK8 GZMB CTSL TNFSF10 TNFRSF10B BCL2L11 BIRC5 CTSW PMAIP1 PARP1 PARP4 PIK3CA PARP2 LMNB2 ATF4 PIDD1 EIF2S1 GADD45A MCL1 BCL2L1 CTSB CTSZ GADD45G AKT3 TUBA4A CAPN2 TUBA3D CASP9 CHUK ACTB PARP3 PTPN13 ITPR2 TUBA1A HRK CAPN1 PIK3R1 BIRC6 TRADD FAS MAP2K2 MAPK9 PIK3CB BOK DDIT3 NTRK1 BAK1 MAPK1 DFFB IL3RA ITPR1 GADD45B CASP3 ITPR3 NGF FASLG CTSK RIPK1 AIFM1 SEPTIN4 LMNA BECN2 BAD TNF CASP6 MAP3K5 TUBA1C PIK3CD SPTAN1 BCL2A1 CTSS DAXX TNFRSF1A CASP2 DAB2IP PRF1
